Paper: PMC7010695
Source: Rummagene, which extracts columns of genes from supplementary tables. Genes are given as human symbols even where the study used another organism, and not in the table's order.

Column: 41598_2020_59237_MOESM1_ESM.docx-0-Gene_Symbol
Caption: BiP/GRP78 and GRP94 were assessed by immunoblotting. Full-length blots are presented in Supplemental Figure **S1**  Supplementary Information
Genes (84): BCL6, C3, C3AR1, CCL11, CCL13, CCL16, CCL17, CCL19, CCL2, CCL21, CCL22, CCL23, CCL24, CCL3, CCL4, CCL5, CCL7, CCL8, CCR1, CCR2, CCR3, CCR4, CCR7, CD14, CD40, CD40LG, CEBPB, CRP, CSF1, CXCL1, CXCL10, CXCL2, CXCL3, CXCL5, CXCL6, CXCL8, CXCL9, CXCR1, CXCR2, CXCR4, FASLG, FOS, IFNG, IL10, IL10RB, IL15, IL17A, IL18, IL1A, IL1B, IL1R1, IL1RAP, IL1RN, IL22, IL23A, IL23R, IL5, IL6, IL6R, IL9, ITGB2, KNG1, LTA, LTB, LY96, MYD88, NFKB1, NOS2, NR3C1, PTGS2, RIPK2, SELE, TIRAP, TLR1, TLR2, TLR3, TLR4, TLR5, TLR6, TLR7, TLR9, TNF, TNFSF14, TOLLIP
